Gene lists read by software from the paper's tables and supplementary files (Rummagene). Names were converted to human gene symbols, whatever the organism studied; row order is not kept.

Genes (8): RNF123 ASB4 NEDD4L FBXW2 COP1 TRIM72 NEDD4 UBE3A
Column: mmr-33-01-13735.nxml-Table_I-Ubiquitinating_enzymes

Genes (5): USP17L2 USP22 COPS8 USP8 USP14
Column: mmr-33-01-13735.nxml-Table_II-Deubiquitinating_enzymes

Paper: PMC12606708
